Gene lists read by software from the paper's tables and supplementary files (Rummagene). Names were converted to human gene symbols, whatever the organism studied; row order is not kept.

Genes (23): ACSL6, BLK, CD226, CD28, CD40, FADS1, FCGR2B, FCRL3, IKZF3, IL6R, INPP5B, PAM, PDHB, PTPN22, REL, RNASET2, RSPH3, SH2B3, SYNGR1, TRAF1, TXNDC11, UBASH3A, WDFY4
Column: 13073_2018_558_MOESM2_ESM.xlsx-Table_S1-Unnamed_9
Caption: browser since it has much higher power than the small disease samples. Thirty-nine and **2**  Table S1. List of genes included in transcriptional risk scores. Table S2. List of differentially expressed genes. Table S3. BTM across disease sub-types. Table S4. List of disease-by-eQTL interactions. Table S5. Colocalization analysis. (XLSX 329 kb)

Genes (39): B3GALT6, CARD9, CD226, CD244, CDC42SE2, CEBPB, DAP, ENTR1, FCGR2B, GALC, ICAM3, ICAM4, IL1R2, INPP5E, IRF1, LIME1, LNPEP, LY9, NCKIPSD, PDGFB, PTK2B, RGS14, RNF145, RPS6KA4, SBK1, SGF29, SLC11A1, SLC15A3, SLC22A4, SLC22A5, SNAPC4, SSU72, SYNGR1, THEM4, TNFRSF18, TNFSF8, TYK2, USP4, ZGPAT
Column: 13073_2018_558_MOESM2_ESM.xlsx-Table_S1-Unnamed_31

Genes (79): ABCA3, ABHD6, ABI3, ACAA2, ADAMTS1, ADGRG1, ADRB2, B3GAT1, C1orf21, C1orf216, CALHM2, CCL4, CCL5, CD244, COLQ, COPS7A, CPT1A, CX3CR1, DLG5, EOMES, ERBB2, F2R, FAM50A, FASLG, FCRL6, FGFBP2, GALE, GNAO1, GNGT2, GNLY, GPR68, GZMA, GZMH, HENMT1, HOPX, IGFBP7, ITGAL, ITPRIPL1, JAKMIP1, KIR3DL2, KLRF1, LGR6, MLC1, MRPL10, NCAM1, NCR1, NCR3, NEO1, NKG7, NMUR1, OSBPL5, PDE4A, PDGFRB, PDZD4, PIAS3, PLAAT3, PLEKHF1, PPP2R2B, PRF1, PRR5L, PTGDR, RAB11FIP5, RGS9, RHOC, RUNX3, S1PR5, SCART1, SH2D2A, SIRT2, SLC25A20, SMAD7, SOX13, SYT11, TBCB, TBX21, TOGARAM2, TSPOAP1, TTC38, VPS26B
Column: 13073_2018_558_MOESM2_ESM.xlsx-Table_S2-Table_S2_List_of_top_10_differentially_expressed_genes_for_various_comparisons

Genes (5): CYLD, IL6ST, PDK1, SVIP, ZNF518B
Column: 13073_2018_558_MOESM2_ESM.xlsx-Table_S2-Unnamed_3

Genes (131): ABCA3, ABHD15, ABHD6, ABI3, ACAA2, ADGRG1, ADGRG5, ADRB2, APOBEC3C, ARFGAP2, ARMC5, ARVCF, ATP1A3, AXIN1, B3GAT1, B3GNT7, BRF1, C1orf21, CACNA2D2, CALHM2, CCDC102A, CCDC12, CCL4, CD244, CD247, CD320, CDIP1, CELSR2, CHST12, CHST14, CIAO2B, CISD3, CLIC3, COL6A2, CPT1A, CTSW, CXXC5, DCXR, DDRGK1, DLG5, DMAC2, DOK2, ECH1, EOLA1, EOMES, ERBB2, FASLG, FCRL6, FGFBP2, FOXP4, GFOD1, GNGT2, GNLY, GPR68, GTF3C1, GZMA, GZMH, HOPX, HS6ST1, IL2RB, ITPRIPL1, JAKMIP1, KIR3DL2, KLHDC4, LGR6, LLGL2, LRRC8A, LTK, MAP4K1, MAPK7, MAPKBP1, MATK, NAALADL1, NABP2, NCR1, NCR3, NKG7, NMUR1, NTHL1, OSBPL5, PAOX, PCSK7, PDE4A, PDXP, PDZD4, PIAS3, PLAAT3, PLEKHF1, POFUT4, POP7, PPP2R1A, PRF1, PRR5L, PSMC3, PTCH1, PTGDR, PTGDS, RALGDS, RASSF1, RGS9, RHOC, RMDN3, RTL6, RUNX3, S1PR5, SCART1, SCD5, SH2D2A, SLC25A20, SLC27A4, SLC2A8, SLC52A2, SMAD7, SOX13, ST6GALNAC6, TBCB, TBX21, TESK1, TFDP2, THAP3, TMED4, TMEM147, TOGARAM2, TRPV2, TSEN54, TSPOAP1, TTC38, VPS4A, WHRN, YPEL1, ZFYVE28
Column: 13073_2018_558_MOESM2_ESM.xlsx-Table_S2-Unnamed_7

Genes (32): AKAP19, AMN1, ARFIP1, C9orf72, CREB5, ELOVL7, FLT1, LGALSL, LIMS1, MMD, NACA2, OGFRL1, OSGIN2, PCYT1B, PDK1, PLA2G12A, PPBP, PRKAR2B, PRRG4, PTGS2, SCRN3, SELP, SEMA3C, SH3BGRL2, SLC25A16, SMCHD1, STK17B, SVIP, TRPM6, UBE2W, USP3, VCPKMT
Column: 13073_2018_558_MOESM2_ESM.xlsx-Table_S2-Unnamed_10

Genes (210): ABCA3, ABCB1, ABCD4, ABHD15, ABHD6, ABI3, ACAA2, ACKR3, ADAM12, ADAMTS1, ADCY9, ADGRG1, ADRB2, AGAP1, AGFG2, AKR1C3, ANKMY1, ARK2C, ARMC5, ARVCF, ATN1, ATP1A3, AUTS2, B3GALT2, B3GAT1, BET1L, BTBD6, C15orf62, C1orf21, CACNA2D2, CACNB1, CACNB3, CALHM2, CCDC88C, CCL5, CD160, CD244, CD247, CDIP1, CERK, CHST14, CLCF1, CLEC10A, CLIC3, CMC1, CMKLR1, CNTNAP1, COL6A2, COLQ, CRY2, CTSW, DCANP1, DLG5, DOK2, DRC2, DTHD1, DUSP7, ECI2, ENG, ENO2, ENPP5, EOLA1, EOMES, EPB41L4A, ERBB2, FASLG, FBF1, FCRL6, FGFBP2, FHIP2B, FLAD1, FLT4, FOXP4, GALNT11, GNAO1, GNGT2, GNLY, GOLM1, GPR68, GZMA, GZMB, HCST, HHAT, HOPX, HS6ST1, ICAM2, IFT172, IL18BP, IL2RB, ITGB7, ITPRIPL1, JAKMIP1, JAKMIP2, KANSL3, KIF21A, KLHDC4, KLRB1, KLRF1, LGR6, LLGL1, LLGL2, LRRC14, LTK, LZTR1, MAN2C1, MATK, MOGS, NAA40, NAALADL1, NCALD, NCAM1, NCR1, NCR3, NEO1, NEURL1, NKG7, NMUR1, NPRL2, NRROS, NSG1, OGG1, OSBPL5, OSBPL7, P3H4, PACS2, PAFAH2, PCCA, PCSK7, PDE4A, PDGFRB, PDZD4, PGAP3, PHETA1, PIAS3, PIGH, PLAAT3, PLCH2, PLEKHF1, POFUT4, POLG, POMGNT1, PORCN, PPIP5K1, PPP2R2B, PRF1, PRR29, PRSS23, PTCH1, PTGDR, PTGDS, RAB11FIP3, RAB11FIP5, RALGDS, RARG, RASSF1, RGS9, RHOC, RMDN3, RORC, RTL6, RTL8A, RUNX3, S1PR5, SAMD3, SCAMP5, SCART1, SEMA4C, SH2D1B, SH2D2A, SLC2A8, SLC4A10, SMAD7, SOX13, SPTBN5, ST6GALNAC6, STAT4, STK25, STK32C, SUMF2, SYTL2, TAF6, TARP, TBCD, TBX21, TESK1, TFAP2E, TGFBR3, TMED4, TMEM109, TMEM150A, TMEM8B, TMEM94, TOGARAM2, TRIM3, TRIM65, TSEN54, TSPAN32, TSPOAP1, TTC16, TTC22, TTC38, USP28, WHRN, YPEL1, ZBTB4, ZBTB46, ZFYVE28, ZNF600, ZNF74, ZNF799
Column: 13073_2018_558_MOESM2_ESM.xlsx-Table_S2-Unnamed_14

Genes (516): ABHD13, ABI1, ACAP2, ACOX1, ACSL1, ACSL3, ACSL4, ACTR2, ACTR3, ADAM17, ADGRE2, ADGRG3, ADM, AFF1, AFTPH, AGO2, AIG1, ALAS2, ALOX5, ALOX5AP, ALPL, AMD1, AMPD3, ANKRD13A, ANKRD22, ANKRD33B, ANTXR2, ANXA3, AP3S1, APBB1IP, AQP9, ARFIP1, ARG1, ARHGAP24, ARID4B, ARK2N, ARLN, ARPC5, ASAP1, ASPH, ATF6, ATP11B, ATP13A3, ATP6V1A, ATP6V1C1, ATXN7, B3GNT2, B3GNT5, B4GALT5, BACH1, BASP1, BAZ1A, BCL2L11, BCL6, BCLAF3, BIRC2, BMX, BNIP2, BNIP3L, BPGM, BPI, BRCA1, BROX, BRWD3, C9orf40, C9orf72, CA1, CAB39, CAMP, CAPZA1, CAPZA2, CCDC170, CCDC71L, CCNA2, CCNG2, CD177, CD24, CD274, CD46, CD55, CD58, CD59, CDC123, CDC50A, CDC73, CDCA7, CEACAM1, CEACAM6, CEACAM8, CEBPB, CENPF, CFLAR, CHPT1, CHUK, CISD2, CKAP4, CLEC4D, CLEC4E, CLIC4, CLSPN, CMTM6, CNEP1R1, COQ10B, CPD, CPEB2, CPEB4, CR1, CREB1, CREB5, CREBRF, CREG1, CRISP3, CRNKL1, CSNK1A1L, CTBS, CUL4B, CXCL1, CYB5R4, CYLD, CYSTM1, DAAM2, DACH1, DAPP1, DCAF12, DCP2, DCPH1, DCTN4, DCUN1D1, DDIAS, DEFA4, DHTKD1, DIP2B, DNAJC3, DSC2, DYSF, ECE1, ECT2, EDEM3, EGLN1, EIF1B, EIF4E3, ELOVL5, ERBIN, ERGIC2, ERI1, ERO1A, ETS2, ETV6, ETV7, EXOC6, F5, FAM217B, FAM241A, FAM76B, FAM8A1, FAR1, FAR2, FAS, FBXL5, FBXO33, FBXO38, FCAR, FCGR1A, FCHO2, FECH, FGFR1OP2, FHDC1, FHIP2A, FNDC3B, FNIP1, FOXO3, FPR2, FYB1, GALNT7, GAS7, GBE1, GCA, GK, GK3, GLRX5, GMPR, GNA13, GNAQ, GNB4, GPR160, GPR84, GRB10, GRINA, GSKIP, H2AZ1, HAPSTR1, HCAR2, HCAR3, HDAC4, HECA, HIPK3, HIVEP1, HP, HPSE, HS2ST1, HYCC2, ICAM1, IDI1, IER3, IFNAR1, IFNGR2, IGF2BP3, IL13RA1, IL17RA, IL1R1, IL1R2, IL1RAP, IL1RN, IL6ST, INTS6, IPMK, IQGAP1, IRAK4, IRF2, IVNS1ABP, JAK2, JAK3, KBTBD2, KCNE1, KCNJ2, KCNMB3, KDM7A, KIAA0040, KIAA0825, KIF5B, KLF5, KLF7, KLHL2, KRAS, KREMEN1, LAMP2, LBR, LCN2, LGALSL, LHFPL2, LIMK2, LMNB1, LMTK2, LPCAT2, LRG1, LRRK2, LTA4H, LYN, LYPLA1, LYST, MAK, MAN1A1, MAP3K2, MAP4K4, MAPK14, MARCKS, MARK3, MBOAT2, MCEMP1, MCTP1, MCTP2, MED13, MEF2A, MEFV, MEGF9, MGAM, MIER1, MIMS2, MKI67, MKLN1, MKRN1, MMP8, MMP9, MOB1A, MORC3, MPO, MPP1, MPP7, MS4A3, MSL3, MTF1, MTMR6, MXD1, MXI1, N4BP1, NAB1, NABP1, NAMPT, NBN, NDC80, NFE2, NFKB1, NFKB2, NFKBIA, NIBAN1, NLRC4, NMI, NSUN7, NUP58, OLFM4, ORM1, OSBPL8, PAFAH1B2, PAK2, PCMTD1, PCYT1B, PDK1, PELI1, PELI2, PFKFB2, PHF20L1, PHF21A, PIK3AP1, PIM1, PIM2, PIP4P2, PIP5K1B, PJA2, PLAUR, PLEKHF2, PLXNC1, PNRC1, PPM1A, PPM1B, PPP1CB, PPP1R12A, PPP1R3D, PPP3R1, PRDX3, PRKAR1A, PROK2, PRPF40A, PRRG4, PSEN1, PTEN, PTGS2, PTPN12, PTPRC, PTPRJ, QKI, QPCT, RAB14, RAB1A, RAB21, RAB2A, RAB31, RAB33B, RAB36, RAB5A, RAB8B, RAD23B, RALB, RALGAPA2, RAP2C, RB1CC1, RBM47, RBMS1, RBPJ, RC3H1, REPS2, RGS18, RICTOR, RIOK3, RIPOR2, RIT1, RMI1, RMI2, RNF10, RNF11, RNF13, RNF141, RNF144B, RNF145, RNF149, RO60, ROPN1L, RP2, RRAGD, RRM2B, RTN2, RTN3, RYBP, S100A12, SAMD8, SAMSN1, SAMTOR, SAP30L, SBF2, SDCBP, SEC22B, SEL1L, SELENBP1, SERINC1, SERPINB1, SGMS1, SGTB, SH3GLB1, SHOC2, SIAH2, SIPA1L2, SKIL, SLC12A6, SLC22A15, SLC26A8, SLC40A1, SLC6A8, SLC71A1, SLC8A1, SLC9A8, SLK, SLMAP, SMARCD3, SMIM3, SMNDC1, SMPDL3A, SNX10, SNX13, SNX3, SNX6, SOCS3, SOD2, SORL1, SOS2, SP1, SPAST, SPOPL, SPPL2A, SPTLC1, SRGN, SRPK1, SSH2, ST6GALNAC3, ST8SIA4, STAG2, STAM2, STAT3, STAU1, STEAP4, STK17B, STK3, STMP1, STRN, STX7, SULT1B1, TANK, TBC1D15, TECPR2, TET2, TET3, TFDP1, TLR1, TLR2, TLR5, TLR8, TMBIM4, TMEM158, TMEM165, TMEM167B, TMEM185B, TMEM33, TMOD3, TNFAIP3, TNFAIP6, TNIP1, TNS1, TOP1, TOP2A, TOR1AIP1, TPK1, TREML2, TRIB1, TRIM58, TRIP12, TRIQK, TRMT1L, TRPM6, TSPAN2, TTC32, TUT7, UBA3, UBASH3B, UBE2B, UBE2D1, UBE2D3, UBE2J1, UBE2W, USB1, USF3, USP3, USP32, VAMP3, VBP1, VCPIP1, VCPKMT, VNN1, VPS4B, WASHC4, WDFY3, XIAP, XK, XRN1, YIPF4, YOD1, YTHDF3, YY1, ZBED11, ZC3H12A, ZDHHC17, ZDHHC2, ZFYVE16, ZMPSTE24, ZNF148, ZNF267, ZNF281, ZNF438, ZNFX1
Column: 13073_2018_558_MOESM2_ESM.xlsx-Table_S2-Unnamed_17

Genes (1927): AAGAB, AATF, ABCC3, ABHD16A, ABHD17C, ABHD2, ABHD4, ABHD5, ABI1, ABITRAM, ABLIM3, ABR, ABTB1, ACAA1, ACAA2, ACER3, ACOT13, ACOX1, ACSL1, ACSL3, ACSL4, ACSS2, ACTB, ACTG1, ACTN1, ACTR10, ACTR1A, ACTR2, ACTR3, ACVR1B, ADAM9, ADAP1, ADAP2, ADGRG3, ADI1, ADIPOR1, ADIPOR2, ADM, ADPGK, AFTPH, AGO4, AGPAT2, AGTPBP1, AGTRAP, AHCYL1, AHSP, AIF1, AIG1, AIM2, AKIRIN2, AKT1S1, ALAS1, ALAS2, ALDH1A1, ALDH3B1, ALDH9A1, ALDOA, ALOX5, ALOX5AP, ALPK1, ALPL, ANAPC13, ANAPC15, ANKRD13A, ANKRD22, ANO10, ANP32A, ANPEP, ANTXR2, ANXA1, ANXA11, ANXA2, ANXA3, ANXA4, ANXA5, ANXA7, AOAH, AP2M1, AP2S1, AP3B1, AP3S1, AP5B1, APBB1IP, APH1A, APH1B, APLP2, APMAP, APOBR, APOL1, APOL2, APP, AQP9, AREL1, ARF1, ARF3, ARF4, ARF5, ARFGAP3, ARG1, ARG2, ARHGAP1, ARHGAP18, ARHGAP26, ARHGAP30, ARHGDIB, ARHGEF11, ARHGEF2, ARID3A, ARL11, ARL3, ARL4A, ARL6IP5, ARL8A, ARL8B, ARLN, ARMC7, ARPC1A, ARPC1B, ARPC2, ARPC3, ARPC5, ARRB2, ARSB, ARSD, ASAH1, ASAP1, ASB7, ASB8, ASGR1, ASGR2, ASH2L, ASPH, ASPHD2, ATF4, ATF6, ATG13, ATG3, ATG7, ATG9A, ATOSB, ATOX1, ATP11B, ATP1B3, ATP5F1B, ATP5F1C, ATP5MJ, ATP5PB, ATP5PD, ATP5PF, ATP6AP1, ATP6AP2, ATP6V0B, ATP6V0D1, ATP6V0E1, ATP6V1A, ATP6V1B2, ATP6V1C1, ATP6V1D, ATP6V1E1, ATP6V1E2, ATP6V1F, ATP6V1H, ATP7B, ATP9A, ATXN1, AZI2, AZIN1, B2M, B3GALT4, B3GNT2, B3GNT5, B3GNT8, B4GALT5, BABAM2, BASP1, BATF, BATF2, BAX, BAZ1A, BCAP31, BCAS3, BCAT1, BCKDHA, BCKDK, BCL10, BCL2A1, BCL2L1, BCL3, BCL6, BCORL1, BECN1, BEST1, BID, BIN2, BIN3, BLOC1S2, BLVRA, BMX, BNIP2, BNIP3L, BPGM, BPI, BRI3, BRK1, BRMS1, BSG, BST1, BTBD10, BUD31, C12orf76, C14orf119, C18orf21, C19orf38, C1GALT1C1, C1QA, C1QB, C1RL, C1orf162, C2, C2orf76, C3AR1, C3orf62, C5AR1, C6orf47, C7orf25, C9orf72, C9orf78, CA1, CA4, CAB39, CABP5, CACNA1E, CACUL1, CALCOCO2, CALHM6, CALM2, CALM3, CAMKK2, CAMP, CANT1, CAP1, CAPG, CAPN1, CAPNS1, CAPZA1, CAPZA2, CAPZB, CARD16, CARD6, CARS1, CASC3, CASP1, CASP4, CASP9, CAST, CATSPER1, CBS, CBX1, CCDC126, CCDC149, CCDC28A, CCDC47, CCDC69, CCDC71L, CCND3, CCNDBP1, CCNH, CCNI, CCNJL, CCNY, CCR2, CD14, CD151, CD163, CD177, CD2BP2, CD300A, CD300LF, CD33, CD36, CD44, CD53, CD55, CD58, CD59, CD63, CD68, CD82, CD99L2, CDA, CDC123, CDC42, CDC42EP3, CDC42EP4, CDC50A, CDIPT, CDK14, CDK5, CDK7, CDKN2D, CDS2, CDV3, CEACAM1, CEACAM6, CEACAM8, CEBPA, CEBPB, CEBPD, CEMIP2, CEP19, CERS2, CERS5, CERT1, CETN2, CFL1, CFLAR, CFP, CHCHD1, CHIC2, CHMP1A, CHMP1B, CHMP2A, CHMP2B, CHMP4A, CHMP4B, CHP1, CHPT1, CHST15, CHUK, CIAO2A, CINP, CIRSR, CISD2, CITED2, CKAP4, CLEC2B, CLEC4A, CLEC4D, CLEC4E, CLEC5A, CLIC1, CLIP1, CLP1, CLTA, CLTB, CLTC, CLTCL1, CLU, CMIP, CMTM2, CMTM3, CMTM5, CMTM6, CMTM7, CNBP, CNEP1R1, CNIH4, CNN2, CNOT8, CNPPD1, CNPY3, CNTLN, COA8, COLGALT1, COMMD1, COMMD9, COP1, COPA, COPB2, COPG1, COPS5, COPS7A, COQ10B, COQ2, CORO1C, COTL1, COX17, COX6A1, COX6B1, COX7A2, COX7A2L, COX7B, CPD, CPEB4, CPQ, CPT1A, CPVL, CR1, CRADD, CREB5, CREG1, CRISP3, CRISPLD2, CRTAP, CSF3R, CSGALNACT2, CSK, CSNK1A1L, CSNK1D, CSNK2B, CSRP1, CST3, CST7, CSTA, CSTB, CTBP2, CTBS, CTDNEP1, CTDSP1, CTDSPL, CTIF, CTNNA1, CTNNAL1, CTNNBIP1, CTSA, CTSB, CTSC, CTSD, CTSS, CTSZ, CUL3, CUTC, CUX1, CXCL16, CXCR1, CYB5R1, CYB5R3, CYB5R4, CYBB, CYP1B1, CYREN, CYRIB, CYSTM1, CYTH4, DAAM2, DACH1, DAD1, DAP, DAZAP2, DBI, DBNL, DCAF11, DCAF12, DCAF6, DCTN2, DCTN3, DCTN4, DCUN1D1, DDAH2, DDIAS, DDIT3, DDX59, DECR1, DEDD, DEFA4, DEGS1, DENND1A, DENND5A, DERA, DERL2, DESI1, DGAT2, DGCR2, DHRS12, DHRS13, DHRS7, DHRS7B, DHRS9, DNAJA2, DNAJB12, DNAJB6, DNAJC1, DNAJC3, DNAJC5, DNAJC7, DNASE1L1, DNASE2, DNTTIP1, DOCK2, DOK1, DOK3, DOK4, DPCD, DPH3, DPY19L3, DPYD, DRAM1, DRC8, DSC2, DSE, DTNBP1, DUSP1, DUSP3, DYNC1LI1, DYNLRB1, DYNLT1, DYSF, E2F1, E2F3, EAF1, EAPP, ECHDC1, ECHDC3, EDEM2, EFHD2, EGLN1, EHD1, EIF1, EIF1B, EIF2AK1, EIF2S2, EIF4E2, EIF4E3, EIF4EBP1, EIF4EBP2, EIF4H, EIF6, ELF4, ELMO2, ELOC, ELOF1, ELOVL1, EMB, EMC2, EMC3, EMC7, EMILIN2, ENO1, ENSA, ENTPD1, ENY2, EPB42, EPHB4, EPOR, ERGIC1, ERI1, ERICH1, ERLIN1, ERMAP, ERP44, ETF1, ETFA, ETFDH, ETS2, ETV6, EVI2A, EVI2B, EXOC6, EXOSC4, EXTL3, F13A1, F2RL1, F5, F8, FADD, FADS1, FADS2, FAH, FAM114A1, FAM120AOS, FAM20A, FAM20C, FAM228B, FAM32A, FAM50A, FAM53C, FAM89B, FAR1, FAS, FAXDC2, FBP1, FBXL13, FBXL5, FBXO38, FBXO6, FCAR, FCER1G, FCGR1A, FCGR2A, FCGR3A, FCGR3B, FCGRT, FCN1, FDFT1, FECH, FEM1C, FERMT3, FES, FEZ2, FGD4, FGR, FHIP1B, FHIP2A, FKBP15, FKBP1B, FKBP9, FKBPL, FLI1, FLOT1, FLOT2, FLVCR2, FOLR2, FOS, FOXO3, FOXO4, FPR1, FPR2, FRAT1, FRAT2, FRMD4B, FTH1, FTL, FUCA2, FURIN, FUT7, G6PD, GAB2, GABARAP, GABARAPL1, GABARAPL2, GADD45A, GADD45B, GALC, GALNS, GALNT14, GALNT2, GALNT3, GAPDH, GAS7, GASK1B, GATAD2A, GBA1, GBE1, GBGT1, GBP2, GBP5, GCA, GCLM, GCNT1, GDE1, GDI2, GET3, GFOD2, GFUS, GGT1, GGTA1, GHITM, GIT2, GK, GK3, GLA, GLE1, GLIPR1, GLIPR2, GLMP, GLRX, GLRX5, GLT1D1, GLTP, GLUL, GLYR1, GMFG, GMPR, GMPR2, GNA15, GNAI2, GNAI3, GNAQ, GNAS, GNB1, GNB2, GNG2, GNG5, GNS, GOLGA7, GOLM2, GOLPH3, GPANK1, GPN3, GPR107, GPR108, GPR141, GPR160, GPR65, GPR84, GRB10, GRB2, GRINA, GRK6, GRN, GSK3A, GSN, GSR, GSTK1, GSTO1, GSTZ1, GTF2A2, GTF2B, GTF2E2, GTF2F2, GUCD1, GUSB, GYG1, GZMH, H2AZ1, H2BC12, H3-3B, H3-5, HAAO, HADHA, HADHB, HAPSTR1, HARBI1, HAT1, HBD, HCAR3, HCCS, HCK, HCLS1, HDAC4, HDGF, HEBP1, HEBP2, HEXB, HGF, HHEX, HIGD1A, HK1, HK2, HK3, HLA-B, HLA-C, HLX, HM13, HMGB2, HMGB3, HMGCL, HMOX1, HNMT, HNRNPK, HOMER2, HOMER3, HP, HPCAL1, HPSE, HRH2, HS1BP3, HSBP1, HSD17B11, HSD17B4, HSD3B7, HSDL2, HSPA1A, HSPA1L, HSPA6, HSPBAP1, HTATIP2, HYAL2, HYCC2, ICAM1, IDH1, IDH3G, IDI1, IFI16, IFI30, IFITM2, IFNAR1, IFNAR2, IFNGR1, IFNGR2, IFRD1, IGBP1, IGF2BP2, IGFBP7, IGSF6, IL10RB, IL13RA1, IL15, IL15RA, IL17RA, IL18, IL18R1, IL18RAP, IL1R1, IL1R2, IL4R, IL6R, ILK, IMPA2, IMPDH1, INAFM2, ING2, INPP5K, INSR, IP6K1, IQGAP1, IRAG1, IRF1, IRF2, IRS2, ISG20L2, IST1, ITFG1, ITGA2B, ITGAM, ITGB2, ITGB3, ITGB4, ITGB5, ITM2B, ITPKC, ITPRIP, JAG1, JAK2, JAKMIP1, JAML, JAZF1, JDP2, JKAMP, JMJD6, JPT1, JTB, KANK2, KAT2B, KCMF1, KCNE1, KCNE3, KCNH7, KCNJ15, KCNJ2, KCTD12, KCTD2, KCTD21, KCTD5, KDELR1, KGD4, KIAA0040, KIAA0232, KIAA0825, KIAA0930, KIAA2013, KIF13A, KIF1B, KIF1C, KIF3C, KLF1, KLF5, KLF6, KLHL12, KLHL2, KLHL8, KMT5A, KNSTRN, KPNB1, KRCC1, KREMEN1, KRT1, KYNU, LACTB, LAMP1, LAMP2, LAMTOR1, LAMTOR2, LAMTOR3, LAMTOR5, LAPTM4A, LAPTM5, LASP1, LAT2, LATS2, LBR, LCN2, LCP1, LDHA, LGALS1, LGALS3, LHFPL2, LILRA2, LILRA5, LILRB4, LIMK1, LIMK2, LIN7A, LITAF, LLPH, LMAN2, LMBRD1, LMNB1, LMO2, LMO4, LMTK2, LPCAT2, LPCAT3, LPGAT1, LRG1, LRMDA, LRP10, LRPAP1, LRRC25, LRRC28, LRRC4, LRRC42, LRRC59, LRRFIP2, LRRN1, LSM1, LSM10, LSMEM1, LSP1, LST1, LTA4H, LTAP1, LTBR, LTF, LY96, LYN, LYRM1, LYZ, MACIR, MACROH2A1, MAD2L2, MAF1, MAFB, MAFG, MAML3, MAN1A1, MANBA, MANBAL, MANSC1, MAP1LC3B, MAP1LC3B2, MAP2K3, MAP2K4, MAP2K6, MAP3K20, MAP3K3, MAP3K5, MAP4K4, MAPK1, MAPK14, MAPK3, MAPKAPK2, MAPKAPK3, MAPRE1, MARCKS, MARCO, MARK2, MARK3, MARK4, MAX, MBD2, MBOAT1, MBOAT2, MBOAT7, MCEMP1, MCMBP, MCOLN1, MCTP1, MCTP2, MCU, ME2, MED18, MED8, MEF2A, MEGF9, MEMO1, MERTK, METRNL, METTL9, MFF, MFN2, MFSD1, MFSD11, MGAM, MGME1, MGST1, MGST2, MIA2, MICU1, MIDN, MIEN1, MIIP, MILR1, MIMS2, MITF, MKKS, MKNK1, MKRN1, MLF2, MLLT1, MLX, MMADHC, MME, MMGT1, MMP14, MMP8, MMP9, MNDA, MOB1A, MOB3A, MORF4L1, MOSPD2, MPDU1, MPIG6B, MPO, MPP1, MPST, MPZ, MRFAP1, MRPL28, MRPL44, MS4A3, MS4A6A, MSL1, MSL3, MSN, MSRA, MSRB1, MSRB2, MSRB3, MTF1, MTHFD2, MTMR14, MTMR3, MTX1, MUL1, MXD1, MXI1, MYD88, MYL12A, MYL12B, MYL6, MYL9, NACC2, NAIP, NAMPT, NANS, NARF, NATD1, NBR1, NCF1, NCF2, NCF4, NCSTN, NDEL1, NDRG1, NDST1, NDUFA1, NDUFAF1, NDUFB1, NDUFB10, NDUFB3, NDUFB6, NDUFS2, NEDD4L, NEDD9, NELFE, NETO2, NEU1, NFAM1, NFE2, NFE2L2, NFIL3, NFKBIA, NFYC, NIBAN1, NINJ2, NKIRAS2, NLRC4, NLRP12, NLRP3, NLRX1, NME8, NMI, NMNAT1, NOP10, NPEPPS, NPL, NPTN, NQO2, NR6A1, NRBF2, NRBP1, NRGN, NRM, NSFL1C, NSUN3, NSUN7, NT5C2, NT5M, NTAN1, NUCB1, NUDT16, NUDT5, NUMB, NUP214, OAT, OAZ1, OAZ2, OLFM4, OPLAH, OR2W3, ORAI2, ORAI3, ORM1, ORMDL2, OS9, OSBP2, OSBPL11, OSBPL1A, OSBPL2, OSBPL9, OSCAR, OSER1, OSGIN2, OSM, OSTF1, OTUB1, OTULINL, OXER1, OXSR1, P2RX1, P2RY13, P4HA1, PACSIN2, PADI2, PADI4, PAFAH1B2, PAIP2, PAK1, PAK2, PALLD, PAM, PANK2, PAPSS2, PARK7, PARL, PARVB, PCBP1, PCMT1, PCNX1, PCTP, PCYT1B, PDAP1, PDCD10, PDGFC, PDK3, PDK4, PDSS1, PDXK, PEAK3, PECAM1, PECR, PEF1, PELI2, PET100, PFKFB2, PFKFB3, PFKFB4, PFN1, PGAM1, PGAM4, PGD, PGK1, PGLS, PGLYRP1, PGM1, PGM2, PGRMC1, PGS1, PHAF1, PHETA2, PHF21A, PHF23, PHTF1, PI3, PICALM, PIGS, PIK3CB, PIK3CG, PILRA, PIM1, PIP4K2A, PIP4P2, PKM, PLA2G4A, PLAUR, PLB1, PLBD1, PLCD3, PLD1, PLEK, PLEK2, PLEKHB2, PLEKHO1, PLEKHO2, PLIN2, PLIN3, PLIN4, PLOD1, PLP2, PLPPR2, PLXDC2, PLXNC1, PNPLA1, PNRC1, POLB, POLD3, POLDIP2, POLE4, POLR1D, POLR2C, POLR2J, POMP, POP4, POR, POTEE, PPBP, PPCS, PPFIA1, PPM1A, PPM1M, PPP1CA, PPP1R10, PPP1R11, PPP1R12A, PPP1R15A, PPP1R18, PPP1R21, PPP1R3B, PPP1R3D, PPP1R7, PPP2CA, PPP2R2A, PPP2R3C, PPP2R5A, PPP3CA, PPP3R1, PPP4C, PPP4R1, PPP4R2, PPP6C, PPT1, PRCP, PRDM5, PRDX3, PRDX5, PRDX6, PRELID1, PREX1, PRKACA, PRKAG1, PRKAR1A, PRKAR2B, PRKCB, PRKCD, PROK2, PROS1, PRPF18, PRR13, PRRG4, PRUNE2, PSAP, PSEN1, PSENEN, PSMA1, PSMA2, PSMA3, PSMA4, PSMA6, PSMA7, PSMB1, PSMB10, PSMB2, PSMB3, PSMB4, PSMB6, PSMB7, PSMB8, PSMB9, PSMD1, PSMD12, PSMD13, PSMD4, PSMD6, PSMD7, PSMD8, PSMD9, PSME1, PSTPIP2, PTAFR, PTEN, PTGS1, PTK2B, PTMS, PTP4A2, PTPN12, PTPN18, PTPN6, PTPRE, PTPRJ, PTRH2, PTTG1IP, PXK, PXN, PYCARD, PYGL, QPCT, QTMAN, R3HDM4, RAB10, RAB11A, RAB13, RAB14, RAB18, RAB1A, RAB1B, RAB20, RAB24, RAB27A, RAB2A, RAB31, RAB32, RAB33B, RAB35, RAB36, RAB3D, RAB5A, RAB5B, RAB5C, RAB6A, RAB6B, RAB7A, RAB8A, RAB9A, RABGEF1, RABIF, RAC1, RAC2, RAD23B, RALB, RALGAPA2, RALY, RAP1A, RAP2B, RARA, RASGEF1A, RASGRP4, RASSF2, RASSF3, RBM23, RBM47, RBMS1, RBP7, RBPJ, RCAN1, RCBTB2, RCN1, RCOR1, REEP5, RENBP, REPS2, RETN, RETREG2, RFC2, RGL4, RGS19, RGS2, RGS3, RHBDD2, RHBDF2, RHEB, RHOA, RHOBTB1, RHOG, RHOT1, RILPL2, RIN3, RIOK3, RIPK2, RIT1, RNASE3, RNASEL, RNF10, RNF11, RNF13, RNF130, RNF135, RNF141, RNF144B, RNF145, RNF146, RNF149, RNF167, RNF175, RNF181, RNF185, RNF19B, RNF34, RNF41, RNF7, RNPEP, ROPN1L, RP2, RPN1, RPS6KA1, RRAGA, RRAGC, RRAGD, RRP36, RSU1, RTF1, RTF2, RTN2, RTN3, RTN4, RUFY1, S100A10, S100A11, S100A12, S100A4, S100A6, S100A8, S100A9, S100Z, SAMSN1, SAP18, SAP30, SAP30L, SARNP, SART1, SAT1, SCARF1, SCPEP1, SDC3, SDC4, SDCBP, SDF2, SDHAF2, SDHB, SDHC, SEC11A, SEC22B, SEC61B, SEC62, SECTM1, SELENBP1, SELENOT, SELL, SELP, SELPLG, SEMA4A, SEPHS2, SERINC1, SERINC2, SERINC3, SERP1, SERPINA1, SERPINB1, SERPINB6, SERPINB8, SERTAD3, SESN2, SF3B4, SF3B6, SFT2D1, SFXN5, SGMS2, SH3BGRL, SH3BGRL2, SH3BGRL3, SH3BP5L, SH3GLB1, SH3KBP1, SHKBP1, SHOC2, SIAH2, SIGLEC5, SIGLEC9, SIL1, SIPA1L2, SIRPA, SIRPB1, SIRPB2, SIRPD, SIRT2, SKAP2, SKP1, SLA, SLAMF8, SLC11A1, SLC14A1, SLC15A3, SLC15A4, SLC16A3, SLC16A6, SLC1A5, SLC22A15, SLC22A4, SLC24A3, SLC25A11, SLC25A20, SLC25A3, SLC25A44, SLC26A8, SLC2A3, SLC31A2, SLC35A1, SLC35B1, SLC35D2, SLC35F6, SLC36A1, SLC37A3, SLC39A1, SLC39A11, SLC39A7, SLC40A1, SLC49A4, SLC4A1, SLC61A1, SLC66A2, SLC6A12, SLC6A8, SLC71A2, SLC7A7, SLC8A1, SLC9A1, SLC9A8, SLC9D1, SLCO3A1, SLCO4C1, SLITRK4, SLPI, SLU7, SMAD1, SMAP2, SMARCD2, SMARCD3, SMCO4, SMIM12, SMIM26, SMIM3, SMIM7, SMNDC1, SMOX, SMPDL3A, SMS, SNAP23, SNAP29, SNCA, SNF8, SNRNP35, SNW1, SNX1, SNX10, SNX11, SNX12, SNX18, SNX24, SNX27, SNX3, SNX6, SOCS3, SOD2, SORT1, SOS2, SPARC, SPART, SPG21, SPI1, SPIRE1, SPPL2A, SPPL3, SPRED2, SPTLC1, SPTLC2, SPTSSA, SQOR, SRA1, SRBD1, SRD5A1, SRD5A3, SRF, SRGN, SRI, SRP14, SRP54, SRPK1, SRRD, SRSF4, SRSF9, SRXN1, SSH1, SSR2, SSU72, ST3GAL2, ST3GAL4, ST3GAL6, ST6GALNAC2, ST6GALNAC3, STAC3, STARD3NL, STAT3, STAT5A, STAT5B, STAU1, STEAP4, STK16, STK24, STK3, STMP1, STOM, STRADA, STRADB, STX10, STX11, STX12, STX3, STX4, STX5, STX6, STX8, STXBP2, STXBP3, SUCLG1, SULT1B1, SUMF1, SUMO1, SUOX, SUPT4H1, SURF1, SURF4, SUSD1, SVBP, SYF2, SYK, SZRD1, TACC3, TADA2B, TADA3, TAF10, TAF12, TAGLN2, TAL1, TALDO1, TANGO2, TAPBP, TAPBPL, TAX1BP1, TBC1D1, TBC1D10B, TBC1D2, TBC1D30, TBC1D7, TBC1D8, TBCA, TBCB, TBK1, TBKBP1, TBL1X, TBPL1, TBXAS1, TCAIM, TCN1, TDP2, TDRD9, TECPR2, TERF2IP, TFDP1, TFE3, TFEB, TFG, TFIP11, TGFA, TGFBR1, TGM2, TGOLN2, THBS1, THEMIS2, THOC5, THOC7, TIFA, TIGAR, TIMM17B, TIMM23, TIMP1, TIMP2, TINF2, TIPARP, TK2, TKT, TLR1, TLR2, TLR4, TLR5, TLR8, TM6SF1, TM9SF1, TM9SF2, TMA7, TMBIM4, TMBIM6, TMCC2, TMCO1, TMED2, TMED9, TMEM11, TMEM120A, TMEM121B, TMEM127, TMEM158, TMEM164, TMEM165, TMEM167A, TMEM167B, TMEM170B, TMEM179B, TMEM208, TMEM219, TMEM234, TMEM33, TMEM38A, TMEM50A, TMEM59, TMEM60, TMEM70, TMEM91, TMEM9B, TMOD1, TMSB4X, TMTC1, TNFRSF12A, TNFRSF1A, TNFSF10, TNIP1, TNNI2, TNPO3, TNS1, TOLLIP, TOM1, TOR1A, TOR1AIP1, TOR1AIP2, TOR4A, TOX4, TP53I11, TP53I3, TPD52L2, TPI1, TPM1, TPM3, TPM4, TPP1, TPRG1L, TPST1, TPST2, TRAFD1, TRAPPC1, TRAPPC3, TREM1, TREML1, TREML2, TRIB1, TRIM21, TRIM58, TRIM8, TRIP4, TRIQK, TRPM2, TSEN34, TSG101, TSHZ3, TSLIG1, TSPAN2, TSPAN5, TSPAN9, TSPO, TTC1, TTC7B, TUBA1A, TUBA1B, TUBA1C, TUBA4A, TUBA8, TUBB4B, TUSC2, TUT7, TWF2, TXN, TXNDC17, TXNL1, TXNL4A, TXNRD1, TYROBP, U2AF1, UACA, UBAC1, UBALD2, UBAP1, UBC, UBE2A, UBE2B, UBE2D1, UBE2D3, UBE2E3, UBE2H, UBE2J1, UBE2L3, UBE2M, UBE2Q1, UBE2R2, UBE2W, UBL5, UBLCP1, UBTD1, UBXN2B, UFD1, UGP2, UIMC1, UPP1, UQCRC1, UQCRFS1, USB1, USF1, USF2, USP10, USP3, USP32, VAMP3, VAMP5, VAMP8, VAPA, VASP, VAV1, VAV3, VBP1, VCAN, VCF1, VCL, VCP, VDR, VIM, VMP1, VNN1, VNN2, VOPP1, VPS25, VPS26A, VPS26B, VPS29, VPS37B, VPS9D1, VRK3, VSIG2, VSIG4, VSIR, VTI1A, VTI1B, WAC, WARS1, WAS, WBP1L, WBP2, WDFY3, WDR1, WDR26, WDR45, WDTC1, WIPI1, WIPI2, WSB1, WSB2, WTAP, WWP2, XK, XPO6, XRCC4, XRCC5, XRN2, XXYLT1, YBX1, YBX3, YIPF1, YIPF3, YIPF4, YKT6, YOD1, YPEL5, YWHAB, YWHAE, YWHAH, YWHAZ, YY1AP1, ZBED11, ZBTB7B, ZDHHC18, ZDHHC20, ZDHHC3, ZDHHC5, ZDHHC7, ZEB2, ZER1, ZFAND3, ZFAND5, ZFAND6, ZFP36, ZMAT2, ZMAT5, ZMPSTE24, ZNF106, ZNF185, ZNF230, ZNF267, ZNF281, ZNF319, ZNF354A, ZNF394, ZNF438, ZNF467, ZNF552, ZNF622, ZNF746, ZNF787, ZNRF1, ZRANB1, ZSWIM6, ZYX
Column: 13073_2018_558_MOESM2_ESM.xlsx-Table_S2-Unnamed_21

Paper: PMC6020373 (part 1 of 3)
